Paper: PMC12998166
Gene lists read by software from the paper's tables and supplementary files (Rummagene). Names were converted to human gene symbols, whatever the organism studied; row order is not kept.

Column: 12883_2026_4725_MOESM1_ESM.xlsx-Sheet1-ACAT2
Genes (553): RPS15, INAFM1, RNPS1, UTY, E4F1, HDDC2, OLFM3, ENOPH1, IQCE, TMEM182, OPHN1, SDHA, POP7, RNASEH2C, MICU2, RPL22, NOB1, H2AC12, TTC3, TADA3, CRLF1, CUL3, NRBF2, ACSM5, TRIM36, THSD7A, MBD5, RND2, TADA2A, ZNF496, DLEC1, PAH, PLS1, SNRNP25, VCPKMT, FAM13A, CLNS1A, RIMS1, SLC17A8, FCF1, CXXC4, PDCD5, ASB13, LAMC1, SLC38A5, MSL2, PPT1, COPG1, NKAIN3, RBAK, BATF2, TEX261, LNX1, RPS17, PSMA7, CBLN1, ULK3, TPD52L1, FAM24B, BTF3, CYB5B, SMC2, DEAF1, AKAP10, STEEP1, TMEM63A, GTF2H1, DOCK1, PCF11, TIGD4, ILK, RPS10, ZNF827, STK4, SYNRG, DYNLRB1, SLC24A5, FBXO4, TBL1XR1, TRNAU1AP, CRELD1, SSR3, MFGE8, RITA1, LPCAT4, ACP3, WDPCP, KPNA5, RYR1, ZNF546, TMSB15B, TRIM67, TDG, PRR15L, HIVEP1, VRK2, CNPY2, EXOSC1, ZNF154, DEFB1, YPEL5, RETREG1, KDM3B, RIC1, MAGIX, BDP1, METTL4, ZSWIM7, COL6A6, PROCR, ODC1, SNRPC, BLMH, TSC1, EME1, CLPS, VSIG10L, KRT78, RTTN, DCAF5, FBXO24, HYAL2, WBP2, PEX10, PIH1D2, SNRPD2, FAM117A, HCFC1, TMEM175, RAD52, ZNF630, EIF2B4, COL6A3, DPYSL3, ISCA1, MRPL15, GHDC, ZCCHC18, FEZ1, NUP98, PSORS1C1, CEP170, PHYHIPL, CARHSP1, PLA2G15, SERP2, NIM1K, PRKG1, RPS28, IFFO1, PSMD11, ORMDL3, RPL38, SFSWAP, SLC9A9, MARK2, MYO5C, TRPM6, SH3RF3, BBS10, PLEKHJ1, MOCS3, SLC30A1, SH2D6, TMEM70, USH1C, TXNDC15, SMNDC1, RFTN1, LAPTM4B, EMC3, AGO3, RHOG, NPC2, TMEM50A, GNPTAB, ARID5B, NCOA5, CBFB, CTNNBIP1, CYP2A13, TSHB, CD248, HCN4, CUL4A, ORC5, CGNL1, SMPX, CGAS, ATF7IP2, AP2S1, IKBKB, FBXO17, PTPRK, LRRC45, MRPL48, GTF3C5, TSC22D4, MB21D2, AP3M1, KCNA1, TCEAL6, RAD51C, TMEM176A, RPS6, ARID3B, GPER1, GSG1, RPL39L, RBBP7, PES1, RPL36A, TMEM176B, SHISA7, DACT1, PIK3C2A, MAP3K9, STX1B, PSMA2, NAGA, ANKRD24, SRSF4, DLX4, ZNF689, FAM107B, ZC3H12B, SCARF1, THOC5, DBX2, COPE, WAC, RTKN, CARD6, PROCA1, ANHX, KLF15, HPS5, TYW3, RPS18, SLC35A1, RAB23, GTF2I, NINJ1, ARHGAP42, TMEM151B, ARF4, MTMR11, FTH1, RBMXL1, NUP188, SMG5, POLR2L, ARL4D, N4BP2L2, OR52W1, CSRNP1, UTP20, AGFG2, RFC2, COLGALT1, NCS1, RFESD, MPPE1, ATAD2B, RNF128, RFC5, ZFPL1, TCF12, HEPACAM, GLIPR1L2, INHA, RBM23, ABCB8, SPINK7, HDAC7, SPA17, ACYP2, RGS5, ZNF883, USP6NL, DHRS7, PLPPR4, AIFM2, AIM2, ICE1, HBG1, ACOT4, MAPK8IP3, SPRY4, PIGC, TRAM1L1, XRN1, PDS5A, NCAM1, PDCL3, TLCD3A, RPL30, NFYB, DNAAF5, TBC1D8, PRTFDC1, BCAS2, RBM20, BCL2L10, CHMP4A, CDKL1, PEBP1, GCM1, PIP, RABL2A, ERG, PGAP6, GRIK2, DLAT, LASP1NB, A4GALT, RELT, NKX2-5, ANAPC5, SINHCAF, N4BP2, DUSP1, KMT5B, C6orf47, HGD, SNX10, PRDM5, SNX7, ZNF839, NLGN4Y, OR8B12, CAMK2N1, TSPAN12, IGFL3, SLC39A7, MANEA, WDR46, MCAT, RNF170, URI1, MUL1, NHEJ1, RALYL, ZNF697, RPS5, JPH1, RPL36AL, MRFAP1L1, ARMC5, KIF6, RPL19, MIEF2, COL13A1, ODR4, KRABD1, LIPH, NRG3, GATD3, RFXANK, RPS3A, MLST8, ALAS1, TWSG1, RPL17, DBF4, RHOU, GRB14, TSKU, ATP8B1, EPHX3, C6orf52, PGM3, LAYN, MAPRE3, DDX19B, RUNDC3A, MIB1, SATB1, GRIP1, YKT6, MELTF, LDAH, LTA, TACC1, FANCG, AP3M2, CFAP70, MON1A, PNKD, MTURN, GPHA2, FAM163A, MTMR2, TSPAN1, PKIG, FAIM2, PLTP, FIS1, GNA13, PLSCR1, CIART, C19orf53, ARHGAP18, ZNF28, SOWAHC, RRAS, MFAP3, RPL41, DDX21, RRAD, ATF2, STXBP6, STK16, DLX2, VAV3, FYTTD1, METTL5, UBR3, RPLP0, SAYSD1, SERTM1, CIMIP6, RAD23A, TNFRSF11A, PLEKHA6, PTPMT1, POLR2A, MAB21L3, RINT1, PMFBP1, ZNF704, ALKAL2, ZNF609, SCCPDH, ADCK5, SNRPF, CWC15, ENPP6, CAVIN2, DENND5A, C1GALT1, PTGES3, SAP30BP, SST, PDCD4, CILK1, UBE2V2, TDRKH, TMEM52, PSMD8, ZNF397, MOB3C, HLA-DPB1, CDC73, GRB2, NELFCD, CSGALNACT1, FLYWCH2, SCAF1, BCL2A1, NAA50, NTAN1, SSUH2, DIS3L2, RRAGB, BFAR, EXTL1, TMEM109, VCF2, RPS27A, UXS1, SUPT5H, TOP3A, HSF4, COLEC11, CIMAP3, CCDC85B, TAF5L, CUEDC2, NUDT9, CCDC59, RADX, P4HB, TTLL7, PDE1A, UBE2L3, RPL11, MCUB, SNF8, SULT1A1, ZNRD2, LPGAT1, SCG2, ZNF541, TAFA1, GMIP, SLIRP, GPR162, TMEM126B, HSPA4L, FAM133B, HS3ST4, BEND3, ANKIB1, CTSV, KIF4B, ZNF219, ZG16B, CKAP4, UQCC6, CYYR1, TEX264, RXYLT1, ZNF501, INPP4B, ELMO3, NAT9, CECR2, DVL2, C1orf52, SGPP2, ALKBH7, B3GNT4, STAC2, GPSM2, RHBDD1, TERT, MAGEH1, CENPN, ANO3, NRIP3, LRRC34, SLC25A28, USP42, LPXN, TMC6, ZNF189, NR2F1, CTXN1, ERN1, CELF1, CASP10, ALG2, CHORDC1, PTCRA, GLIS2, STX7, HERC5, CRCT1, DOP1B, PFDN4, ST7, NDN
